Paper: PMC4537594
Source: Rummagene, which extracts columns of genes from supplementary tables. Genes are given as human symbols even where the study used another organism, and not in the table's order.

Column: 12014_2015_Article_9090.nxml--Unnamed_0
Caption: serine protease inhibitor, has been reported in the circulation of patients with late-stage NSCLC [**4**]  Biological function of markers identified through mass spectroscopy that were selected for further validationCEA (CEACAM5)MDKMMP2SLPITFPITIMP1
Genes (7): SPP1 TIMP1 SLPI MDK MMP2 TFPI SERPINB3

Column: 12014_2015_Article_9090.nxml--Gene_name
Genes (5): MMP2 MDK TIMP1 SLPI TFPI
